Paper: PMC13502809 (part 1 of 3)
Source: Rummagene, which extracts columns of genes from supplementary tables. Genes are given as human symbols even where the study used another organism, and not in the table's order.

Column: medi-105-e50194-s007.xlsx-Supplementary_Table_6-GENE
Genes (2195): A1BG, A2ML1, AADACL4, ABAT, ABCA1, ABCA13, ABCC3, ABCC5, ABCC6, ABCG8, ABHD12B, ABHD16B, ABHD18, ABHD4, ABI2, ABI3, ABL1, ABLIM2, ABRACL, ABTB2, ACAD10, ACAN, ACAP3, ACHE, ACOT13, ACOT6, ACP3, ACSBG1, ACTL7B, ACTN2, ACVR2B, ADAM12, ADAMTS17, ADAMTS6, ADAMTSL1, ADAMTSL5, ADARB1, ADARB2, ADD1, ADGRB2, ADGRD1, ADGRL2, ADGRL4, ADIG, ADK, ADM2, ADNP, ADORA1, AEBP2, AEN, AFAP1, AFAP1L1, AFDN, AFG1L, AGER, AGO3, AGPAT3, AGPAT4, AGR3, AGT, AGTR1, AHDC1, AIDA, AIG1, AIM2, AIPL1, AIRE, AK5, AKAP6, AKR1E2, ALDH1B1, ALDH1L1, ALDH2, ALDH4A1, ALDH7A1, ALK, ALX4, ANAPC5, ANGPT4, ANK2, ANKRD13D, ANKRD2, ANKRD30A, ANKS1B, ANKS4B, ANKUB1, ANO2, ANO3, ANO4, ANXA1, ANXA11, AP3M1, AP4B1, AP5Z1, APH1A, APLP1, APOA4, APOBEC3B, APOL6, APP, APRT, AQP1, AQR, ARAP3, ARF1, ARFGEF3, ARG2, ARHGAP25, ARHGAP26, ARHGAP42, ARHGAP5, ARHGAP8, ARHGEF10, ARHGEF2, ARHGEF26, ARHGEF38, ARHGEF40, ARHGEF7, ARID3A, ARID5A, ARIH1, ARL1, ARL15, ARL6IP6, ARMC6, ARMS2, ARNT, ARRDC3, ARSA, ARSJ, AS3MT, ASB13, ASB2, ASB4, ASF1A, ASIC2, ASPM, ASTN2, ASZ1, ATAD3A, ATAD3B, ATF6, ATG3, ATG5, ATMIN, ATOSB, ATOX1, ATP10A, ATP13A3, ATP2A2, ATP2B2, ATP5MC1, ATP5MGL, ATP6V0A4, ATP6V0D1, ATP6V1C2, ATP8A1, ATP8A2, ATP8B4, ATPAF2, ATPSCKMT, ATRN, ATXN1, ATXN1L, ATXN2, AXL, AZIN2, B4GALNT3, B4GALT1, BAG5, BAG6, BAMBI, BAX, BBS2, BBS4, BBS5, BCAR1, BCCIP, BCL2, BCL2L15, BCL2L2, BCS1L, BEAN1, BECN1, BEND7, BFAR, BFSP1, BICDL1, BLNK, BLTP2, BLTP3A, BMP1, BMP2, BMP2K, BNC2, BNIP3L, BNIP5, BORCS7, BPIFA2, BPIFB1, BPTF, BRAP, BRD8, BRD9, BRINP2, BRSK1, BSG, BSPH1, BST2, BTF3L4, BTLA, BUB1B, C10orf90, C10orf95, C11orf21, C12orf43, C16orf96, C17orf58, C19orf12, C1D, C1QA, C1orf159, C1orf94, C20orf173, C22orf31, C22orf39, C2CD2, C2orf80, C3, C4orf17, C4orf54, C5orf63, C6orf58, C7orf25, C7orf57, C8A, CA12, CA4, CA5A, CA9, CAAP1, CABIN1, CABP5, CABS1, CACHD1, CACNA1E, CACNA2D1, CACNA2D3, CACNB2, CACNB3, CACNG4, CACNG6, CADM1, CADPS2, CALCOCO1, CALCRL, CALD1, CAMK1D, CAMK2D, CAMKK2, CAMLG, CAMSAP2, CAMSAP3, CAMTA1, CAPN15, CAPN5, CAPZB, CARD18, CARD8, CARD9, CARMIL1, CASQ1, CASR, CASZ1, CATSPER3, CATSPERD, CATSPERT, CAVIN1, CAVIN4, CBLC, CBX1, CC2D1B, CCDC102B, CCDC112, CCDC148, CCDC172, CCDC178, CCDC186, CCDC3, CCDC34, CCDC59, CCDC63, CCDC85A, CCDC92, CCDC97, CCL24, CCM2, CCNE2, CCNP, CCNYL1, CCR4, CCR7, CCSER1, CCT5, CCZ1, CD1C, CD209, CD33, CD34, CD38, CD68, CD69, CDA, CDC25C, CDC50A, CDH13, CDH16, CDH18, CDH20, CDH22, CDH23, CDH4, CDK15, CDK18, CDK2, CDK6, CDKL3, CDKN1A, CDKN2A, CDKN2B, CDPF1, CDYL, CEACAM4, CELA3B, CELF1, CELF2, CELF6, CELSR1, CELSR2, CEP131, CEP57L1, CEP68, CEP95, CEPT1, CERK, CERKL, CERS1, CERS2, CERS4, CFAP161, CFAP20, CFAP418, CFAP61, CFAP77, CFH, CFHR3, CFHR5, CGN, CGNL1, CHAF1B, CHEK2, CHL1, CHN2, CHRD, CHRM3, CHRNA4, CHRNA7, CHRNB1, CHRNB3, CHST8, CIROZ, CISD1, CKS2, CLCA2, CLDN1, CLDN14, CLDN5, CLEC2D, CLGN, CLPB, CLPS, CLRN2, CLU, CLVS1, CLVS2, CLYBL, CMIP, CMTM7, CMTM8, CNBD2, CNGA1, CNIH3, CNN3, CNOT9, CNPY2, CNPY3, CNR2, CNTFR, CNTN4, CNTN5, CNTN6, CNTNAP1, CNTNAP2, COG5, COL12A1, COL15A1, COL19A1, COL4A1, COMMD10, COPRS, COPS4, COQ8B, CORO1C, CORO2B, COX6B1, COX7A2, COX7A2L, CPA2, CPA5, CPLANE2, CPNE1, CPNE4, CPNE6, CPT1C, CPVL, CR1, CREB3L2, CREB5, CREBBP, CREBL2, CRISPLD2, CRNN, CROCC, CRYGD, CSF1R, CSGALNACT1, CSMD1, CSMD2, CSNK1G2, CSRP3, CST8, CSTA, CSTF1, CTDSPL2, CTH, CTIF, CTNNA2, CTNNA3, CTNND2, CTPS1, CTSD, CTSK, CTSS, CUEDC1, CUX2, CWF19L1, CX3CL1, CXCL12, CXCL14, CXXC5, CYB5R4, CYBC1, CYLD, CYP2R1, CYP3A5, CYP4A11, CYP4B1, CYP4X1, CYRIA, CYTH3, CYTIP, CYYR1, DAB1, DAB2, DAB2IP, DACT1, DAZAP2, DBF4, DBH, DBX1, DCAF16, DCBLD2, DCC, DCDC2, DCLK1, DCLRE1B, DCTD, DCUN1D4, DDRGK1, DDTL, DDX1, DDX17, DDX31, DEFB118, DEGS1, DENND2A, DENND5A, DEPTOR, DGKD, DGKG, DHCR7, DHODH, DHX15, DHX32, DHX36, DIAPH3, DLC1, DLG2, DLGAP1, DLL1, DLL3, DMC1, DMPK, DMTF1, DMWD, DNA2, DNAAF11, DNAH11, DNAH14, DNAH5, DNAH9, DNAJB4, DNAJC5B, DNAL4, DNER, DNLZ, DNMT1, DOCK2, DOCK3, DOCK4, DOCK5, DOCK8, DOK5, DPH6, DPP10, DPP6, DPYD, DPYS, DRAM2, DRC3, DRG2, DSCAM, DSCAML1, DTL, DTNA, DUOXA1, DUSP29, DYNC1I1, DYSF, DZANK1, E2F3, E2F8, EBAG9, EBF3, ECE1, ECSIT, EDEM2, EDEM3, EDIL3, EDN1, EDN2, EDNRA, EED, EEF1A2, EEF2, EFCAB11, EFHD2, EFL1, EFNA5, EFR3B, EGFL7, EGLN3, EHHADH, EIF2B5, EIF3A, EIF3F, EIF4A2, EIF4E3, ELAC1, ELF1, EMG1, EML6, EN2, ENAM, ENPP3, ENSA, ENTR1, EPB41L4A, EPB41L5, EPCAM, EPHA6, EPHA7, EPHB1, ERBB4, ERC2, ERGIC1, ERGIC2, ERGIC3, ERICH3, ERMN, ERP29, ESD, ESYT3, ETNPPL, ETS1, ETV1, ETV6, EXOC2, EYS, F11, FADS1, FADS2, FADS3, FAM110A, FAM111A, FAM111B, FAM124A, FAM133B, FAM13A, FAM151A, FAM177B, FAM193A, FAM193B, FAM20A, FAM20C, FAM3B, FAM81B, FANCE, FAR1, FAR2, FARP1, FARS2, FBLN7, FBN2, FBN3, FBXL22, FBXO30, FBXO32, FBXO39, FCAR, FCER2, FCGR2A, FCHO1, FCSK, FEN1, FER, FES, FGA, FGD3, FGD5, FGF1, FGF18, FHDC1, FHIT, FHL3, FHOD3, FIBIN, FIGN, FIP1L1, FKBP4, FLG, FLG2, FLRT2, FLT3LG, FLVCR1, FMN1, FMNL2, FN1, FNDC3B, FOXF1, FOXN3, FOXP1, FPGT, FPGT-TNNI3K, FREM1, FRMD3, FRMD4A, FRMD4B, FRMD5, FSTL4, FSTL5, FUBP3, FURIN, FUT2, FYN, FZD3, G3BP1, GAB1, GABARAPL1, GABBR1, GABRA6, GAK, GAL3ST1, GALNT16, GALNT17, GALNT18, GALNT2, GALNT4, GAPVD1, GARIN2, GARRE1, GAS6, GAS7, GATAD1, GATD3, GCHFR, GCLC, GCNT3, GCSH, GDF1, GDF5, GDPD5, GEMIN4, GET3, GFM2, GFPT1, GFPT2, GGA1, GHRHR, GID4, GIGYF2, GIMAP4, GIPC2, GJB2, GJD4, GLI2, GLI3, GLIS3, GLP1R, GLS, GLYAT, GLYATL1, GLYATL2, GLYCTK, GMDS, GMEB2, GMNC, GNG7, GNGT1, GNGT2, GOLGA7B, GOLPH3, GOLPH3L, GOT2, GPAA1, GPATCH2, GPC5, GPC6, GPI, GPR146, GPR149, GPR18, GPR20, GPR22, GPR63, GPRC5B, GRAMD1C, GRAMD2B, GRHPR, GRID1, GRID2, GRIK2, GRK2, GRK3, GRK5, GRK7, GRM5, GRM7, GSAP, GSDME, GSG1L, GSTA5, GSTM4, GSTO1, GSTT2, GSTZ1, GTF3C4, GTF3C5, GTSE1, GUCY1A1, GUCY2C, GUK1, GULP1, GVQW3, GYG1, GYPC, H1-6, H2AJ, HAPLN1, HARS2, HAUS6, HAVCR1, HBP1, HDAC1, HDAC11, HDAC4, HDAC9, HDC, HDGFL1, HDHD5, HEBP1, HEBP2, HECTD2, HECTD4, HECW1, HECW2, HERC1, HERPUD2, HEXA, HGFAC, HHAT, HIGD2B, HIKESHI, HIRA, HK1, HLTF, HMBS, HMGN2, HMOX1, HNF1A, HNRNPA0, HNRNPH3, HNRNPUL1, HORMAD1, HOXA3, HOXA7, HP, HPR, HPS3, HRH1, HRH4, HRNR, HROB, HS3ST2, HS3ST3A1, HS3ST4, HSD11B1, HSPA8, HSPBP1, HTR2A, HTT, HYLS1, IAPP, IBSP, IBTK, ICA1, ICA1L, ICMT, ID2, IDH3B, IFFO2, IFI35, IFITM3, IFT22, IFT38, IGDCC4, IGF2BP1, IGF2BP2, IGF2R, IGLON5, IGSF11, IGSF9, IKZF4, IL12RB1, IL1R2, IL1RN, IL26, IL40, IL4R, IL6R, ILF3, ILRUN, IMPA1, INHBC, INPP4B, INPP5D, INPP5F, INPP5K, INTS7, INTS8, IP6K3, IPMK, IPO13, IPO5, IQSEC1, IQSEC3, IRAK3, IREB2, IRF8, ISM1, ISOC1, IST1, ITFG1, ITGA1, ITGA2, ITGA2B, ITGA4, ITGB2, ITPR2, ITPRID2, ITPRIP, ITPRIPL2, JAK1, JAKMIP1, JAZF1, JCAD, JMJD4, KANK2, KANK3, KANSL1L, KAT2B, KAT5, KATNAL1, KAZN, KCMF1, KCNA2, KCNAB1, KCNAB2, KCNC3, KCNG2, KCNH7, KCNIP1, KCNIP4, KCNJ11, KCNJ13, KCNJ6, KCNK5, KCNK7, KCNK9, KCNMA1, KCNN3, KCNQ2, KCNQ4, KCNQ5, KCNT2, KCTD3, KDM1B, KDM2A, KIAA0040, KIAA0319, KIAA0319L, KIAA1549L, KIF15, KIF17, KIF18A, KIF1C, KIF25, KIF26B, KIF6, KIFBP, KIRREL2, KLF12, KLF3, KLHDC9, KLHL1, KLHL25, KLHL29, KLHL7, KMT5B, KPNA7, KRCC1, KRT33B, KRT37, KRT80, KRTAP13-2, KRTAP19-8, KRTAP5-3, KSR2, KTI12, L3MBTL4, LAMA1, LAMA2, LAMA4, LAMC2, LARGE1, LARS1, LCA5L, LCAT, LCN15, LCN6, LCOR, LCORL, LDB3, LDLR, LDLRAD1, LEFTY2, LEKR1, LGALSL, LGI1, LGR4, LHFPL3, LHX4, LHX6, LHX9, LILRA1, LILRA2, LILRB1, LIMS1, LIMS2, LIN54, LIN7C, LINGO2, LIPA, LIPC, LKAAEAR1, LLPH, LMBR1, LMNA, LMO2, LMOD3, LMTK3, LMX1A, LNX1, LOC730098, LOXHD1, LPA, LPAR3, LPCAT2, LPGAT1, LPL, LRATD2, LRCH1, LRFN3, LRG1, LRIG3, LRP12, LRP1B, LRP3, LRRC38, LRRC40, LRRC4C, LRRC52, LRRC63, LRRC66, LRRC7, LRRC8B, LRRC8D, LRRIQ3, LRRN1, LRRTM4, LRTM1, LSAMP, LSM4, LST1, LTK, LTV1, LYNX1, LYPLA2, LYRM4, LYSMD3, LYZ, LYZL2, MACF1, MACROD2, MACROH2A1, MAD1L1, MAFK, MAGI1, MAGI2, MAJIN, MALL, MALRD1, MAML2, MAMSTR, MAN1A1, MAP10, MAP1S, MAP2K2, MAP3K6, MAP4K4, MAP4K5, MAP6, MAP7, MAPK1, MAPKAPK5, MARK3, MARK4, MAT2A, MATCAP1, MBNL2, MBOAT2, MBOAT7, MBP, MBTD1, MC3R, MCHR1, MCL1, MDGA1, MDH1, MECR, MED11, MED15, MED17, MED9, MEF2C, MEGF11, MEGF6, MEIOSIN, MEPE, METTL15, METTL21C, METTL22, METTL25, METTL4, METTL5, METTL9, MFSD11, MGAT4B, MGAT4D, MGAT5, MIA3, MICAL1, MIGA1, MIMS2, MINDY4B, MIPEP, MIPOL1, MISO1, MKLN1, MKS1, MLYCD, MMADHC, MMD, MMP1, MMP14, MMP16, MMP27, MMP3, MMS19, MNAT1, MNS1, MNX1, MOB1A, MOCOS, MOCS2, MOGAT3, MORC3, MORN1, MPG, MRAS, MREG, MRFAP1, MRGPRX2, MRPL13, MRPL40, MRPL48, MRPL49, MRPL50, MRPL9, MRPS28, MRRF, MRTFB, MSI2, MSL1, MSR1, MSRA, MSRB2, MT1E, MT2A, MTAP, MTCL2, MTIF2, MTO1, MTPAP, MTRES1, MTTP, MUC21, MYADM, MYBPH, MYEOV, MYL2, MYL3, MYO10, MYO16, MYO1C, MYO6, MYOF, MYOM1, MYPN, MYRF, MYT1, NAA16, NAA25, NAAA, NAALADL2, NABP1, NAGLU, NALCN, NALF1, NAV2, NBEAL1, NBPF3, NCALD, NCAPG, NCOA1, NCR3LG1, NCSTN, NDRG2, NDRG3, NDRG4, NDUFAF7, NECTIN2, NEDD4L, NEDD9, NEIL3, NEK2, NEK8, NELL1, NETO2, NFATC2, NFIA, NFIB, NFKBID, NFS1, NFU1, NGB, NGEF, NGRN, NHLRC3, NHSL1, NIBAN1, NIFK, NIPAL1, NKAPL, NKD1, NLRP11, NLRP2, NLRP7, NLRP9, NME7, NMRK1, NNT, NOA1, NOCT, NOS1AP, NPAS1, NPAS3, NPFF, NPHS1, NPNT, NPPA, NPR3, NPTN, NPTX2, NPY, NR1D1, NR1H4, NR3C1, NREP, NRG2, NRG3, NRP1, NRP2, NRXN1, NRXN3, NSA2, NSD2, NSMCE2, NT5C1A, NTM, NTN1, NTNG1, NTRK2, NUAK2, NUDT16, NUP107, NUS1, NUTM1, NUTM2F, NVL, NWD1, NXPH2, OASL, OAZ3, OBSCN, OCSTAMP, OGDH, OLFML3, OMP, OPALIN, OPCML, OPLAH, OPN4, OPRK1, OPRL1, OPTC, OR11H6, OR1A1, OR1J2, OR1L4, OR4C13, OR52I1, OR52L1, OR52N1, OR5AP2, OR5D14, OR5L2, OR5M10, OR5T1, OR6V1, OR8H1, OR8K1, OR8U1, OR9Q1, ORC1, OSBPL10, OSBPL1A, OTOG, OTOR, OTULINL, OVOL1, P2RY11, PA2G4, PAAF1, PABPC3, PABPC4, PAIP2, PALLD, PALM2AKAP2, PALS2, PAM16, PAN3, PAPOLB, PAQR3, PAQR8, PARD3, PARD3B, PARM1, PARN, PARP12, PARP14, PARP15, PARVB, PATJ, PAX5, PAX9, PBOV1, PBX1, PCBP1, PCCB, PCDH15, PCDHB1, PCDHGA1, PCDHGA10, PCDHGA11, PCDHGA12, PCDHGA2, PCDHGA3, PCDHGA4, PCDHGA5, PCDHGA6, PCDHGA7, PCDHGA8, PCDHGA9, PCDHGB1, PCDHGB2, PCDHGB3, PCDHGB4, PCDHGB6, PCDHGB7, PCDHGC3, PCDHGC4, PCDHGC5, PCIF1, PCNX2, PCNX3, PCSK4, PCSK5, PCSK9, PDE10A, PDE1C, PDE8A, PDE8B, PDIA6, PDLIM3, PDLIM5, PDYN, PDZD2, PDZD7, PECR, PELO, PEX1, PEX11G, PEX2, PEX6, PFKFB3, PFN2, PGBD5, PGM5, PHACTR1, PHACTR3, PHB1, PHETA1, PHIP, PHKB, PHTF1, PHTF2, PI4K2B, PIAS4, PIGK, PIGO, PINX1, PITPNA, PITPNB, PITPNM3, PKNOX2, PLAC8L1, PLAC9, PLAUR, PLCB1, PLCB4, PLCH1, PLCL1, PLD5, PLEKHA1, PLEKHA7, PLEKHG1, PLG, PLIN2, PLPP3, PLPP4, PLPPR2, PLVAP, PLXDC2, PMEL, PMFBP1, PMS1, PNMA8A, PNPLA2, PNPLA3, POC1B-GALNT4, PODN, PODNL1, PODXL, POLD4, POLR2A, POLR3F, POMC, PON1, POP1, POR, POTEC, PPAN, PPAN-P2RY11, PPARA, PPARGC1A, PPFIA1, PPIB, PPM1F, PPM1K, PPP1R11, PPP1R17, PPP1R37, PPP1R3B, PPP1R9B, PPP2R5B, PPP2R5D, PPP6C, PPP6R1, PPT2, PRAMEF12, PRB3, PRDM11, PRDM13, PRDM9, PRELID3A, PRG3, PRH2, PRIMA1, PRKCA, PRKCG, PRKCH, PRKDC, PRKG1, PRKN, PRMT2, PRNP, PROCA1, PROCR, PRODH, PROSER1, PROX1, PRPF38B, PRPF40A, PRPF8, PRR5-ARHGAP8, PRSS1, PRSS37, PRTFDC1, PRXL2C, PSD3, PSG8, PSG9, PSMD11, PSMD14, PSME3IP1, PTCH1, PTCRA, PTDSS1, PTGFRN, PTGIS, PTH2R, PTN, PTPN11, PTPN22, PTPN4, PTPRB, PTPRD, PTPRH, PTPRK, PTPRM, PTPRN2, PTPRO, PTPRS, PTPRT, PTTG1, PUM3, PUS3, PVR, PWP2, PYGL, QKI, QTRT1, RAB19, RAB27B, RAB35, RAB38, RAB3B, RAB3GAP2, RAB5B, RABEPK, RACK1, RAD1, RAD9A, RADIL, RAI1, RALA, RALGPS2, RAP1GAP2, RAP1GDS1, RAPGEF5, RAPH1, RARB, RASD1, RASGRF1, RASSF8, RAVER2, RBAK, RBFOX1, RBFOX3, RBM12, RBM27, RBM47, RBM5, RBMS3, RBP1, RBPMS2, RC3H1, RCAN1, RCL1, RCN1, RDH11, RDH12, RECK, REEP6, REG1A, REG3A, RELA, REN, REST, REV3L, RFLNB, RGL3, RGS20, RGS22, RGS6, RGS7BP, RGS8, RGS9, RHBDF2, RHOF, RHPN1, RHPN2, RIC8A, RIDA, RILP, RIN2, RINT1, RIPOR2, RIPOR3, RIPPLY2, RLIG1, RLN2, RNASEH2A, RNASEH2C, RNASET2, RNF10, RNF126, RNF13, RNF130, RNF152, RNF207, RNF216, RNF220, RNF25, RNF41, RNF6, RNF8, RNFT2, ROBO2, ROBO4, ROMO1, ROR2, RORA, RPH3A, RPH3AL, RPL13A, RPL24, RPL6, RPS13, RPS28, RPS3, RPS6KA2, RPUSD3, RRP15, RRS1, RSKR, RSPH6A, RSPRY1, RSU1, RTN4, RUFY2, RUNDC3B, RUNX1, RUNX2, RUSC1, RYR2, RYR3, S100A11, S1PR1, S1PR2, S1PR3, S1PR5, SAA2, SALL3, SAMD3, SAMD5, SAMD9L, SAMM50, SAR1A, SASH1, SAT2, SAXO1, SAYSD1, SBDS, SBF1, SCAI, SCAMP5, SCAND1, SCARB1, SCEL, SCFD2, SCN1A, SCN2A, SCNN1B, SCP2, SCUBE2, SDAD1, SDC3, SDF2L1, SDK2, SDR42E1, SDS, SEC11C, SEC23IP, SEC24B, SELE, SELL, SELP, SEMA3C, SEMA5A, SEMA5B, SEMA6A, SEMA6B, SERP2, SERPINB7, SERTAD2, SETBP1, SETD1B, SETDB1, SETMAR, SETX, SF3A2, SFMBT2, SFRP2, SGCB, SGCD, SGCG, SGCZ, SGF29, SGIP1, SGPP1, SH2B3, SH3GL2, SH3GLB1, SHANK2, SHARPIN, SHBG, SHC3, SHCBP1, SHCBP1L, SHISA6, SIDT1, SIGLECL1, SIK3, SIN3B, SIPA1, SIX5, SKA3, SKOR2, SKP1, SKP2, SLA2, SLC12A3, SLC12A8, SLC14A2, SLC1A1, SLC1A7, SLC22A1, SLC22A2, SLC22A3, SLC23A2, SLC24A3, SLC25A17, SLC25A21, SLC25A3, SLC25A35, SLC25A40, SLC25A42, SLC26A2, SLC27A4, SLC27A6, SLC29A3, SLC2A7, SLC33A1, SLC34A2, SLC35A5, SLC35G6, SLC39A11, SLC39A7, SLC43A2, SLC43A3, SLC44A2, SLC44A3, SLC4A10, SLC4A5, SLC4A8, SLC6A15, SLC6A16, SLC6A6, SLC8A1, SLC8A3, SLC9A9, SLCO1A2, SLCO1B1, SLCO3A1, SLFN11, SLIT2, SLIT3, SLITRK3, SLX4, SMAD4, SMAD6, SMAD9, SMAGP, SMARCA4, SMARCAD1, SMC3, SMCHD1, SMCP, SMG7, SMIM11, SMIM29, SMOC1, SMR3A, SMURF1, SMURF2, SMYD3, SNAP25, SNAP91, SNAPC4, SNORC, SNRPC, SNRPD2, SNX11, SNX22, SNX29, SOCS5, SORCS1, SORCS2, SORCS3, SOX12, SOX5, SOX7, SP5, SPAG5, SPATA21, SPC24, SPDEF, SPDL1, SPECC1, SPIN1, SPINK5, SPPL3, SPRED1, SPRED2, SPRYD3, SPRYD4, SPSB1, SPTBN2, SPTLC2, SREBF1, SREBF2, SRL, SRSF4, SS18, SS18L1, SSB, SSBP3, SSPN, ST18, ST3GAL4, ST6GALNAC3, ST7, STAG1, STARD4, STAT3, STAT5B, STEAP1B, STK32B, STK36, STOML3, STPG2, STRN, STUM, STX11, STX7, STX8, STXBP5, SUCLG1, SUGP2, SULF1, SULF2, SULT1C2, SULT2B1, SUMF1, SUN2, SUOX, SUPT16H, SUPT6H, SURF4, SUSD2, SVEP1, SVIL, SVOP, SVOPL, SYNE1, SYNE2, SYNGR2, SYNPO2, SYNPR, SYT1, SYT12, SYT7, SYT8, TACC2, TACSTD2, TADA1, TAF1A, TAF7, TAFA1, TAFA5, TANK, TARBP1, TAS2R16, TAS2R7, TASP1, TAX1BP3, TBC1D16, TBC1D20, TBL3, TBR1, TCEA2, TCERG1L, TCF7, TCF7L1, TCHH, TCL1B, TDRD1, TEC, TEK, TEKT2, TEKT4, TENM2, TENM3, TENT5A, TERF2IP, TEX36, TEX51, TFPI, TFRC, TGFB1, TGFBR2, TGM2, TGM6, THAP9, THEM6, THNSL2, THOC3, THRB, THSD7B, TIGD3, TIMM13, TIMM29, TIMP4, TIPARP, TJAP1, TLCD1, TLCD3A, TLCD5, TLK2, TLN2, TLR1, TLR2, TLR4, TMBIM4, TMC3, TMC8, TMCO1, TMEFF2, TMEM106B, TMEM116, TMEM123, TMEM132B, TMEM132C, TMEM132D, TMEM132E, TMEM150C, TMEM161A, TMEM175, TMEM184C, TMEM200A, TMEM202, TMEM215, TMEM243, TMEM244, TMEM253, TMEM258, TMEM97, TMPRSS11D, TMPRSS7, TNFRSF11A, TNFRSF18, TNFRSF19, TNIK, TNNI3K, TNR, TNRC6C, TNS4, TOM1L2, TOMM20L, TOMM40, TOP3B, TPD52L3, TPPP, TPR, TPRG1L, TRA2B, TRAF3IP3, TRAF7, TRAFD1, TRAM1L1, TRAP1, TRAPPC6A, TRAPPC9, TRERF1, TRIM16, TRIM17, TRIM22, TRIM32, TRIM5, TRIM51, TRIM55, TRIM6, TRIM6-TRIM34, TRIM67, TRIM68, TRIM8, TRIP13, TRMT61A, TRMT9B, TRMU, TRPC6, TRPM3, TRPM8, TRUB1, TSBP1, TSC2, TSHZ2, TSHZ3, TSN, TSPAN14, TSPAN32, TSPAN5, TSPAN9, TTC17, TTC21B, TTC28, TTC38, TTC7B, TTF2, TTLL11, TTLL6, TUB, TUBA8, TUBB4A, TUBG2, TUBGCP6, TUFT1, TVP23B, TWF1, TWIST1, TXNDC12, TYRP1, TYSND1, TYW2, UBA2, UBE2B, UBE2D2, UBE2E3, UBE2J2, UBE2QL1, UBE2S, UBE3C, UBE4B, UBIAD1, UBR5, UCKL1, UGT1A1, UGT1A10, UGT1A4, UGT1A6, UGT1A7, UGT1A8, UGT1A9, UHRF2, ULK2, UNC5C, UNC79, UNG, UPF2, UROS, USP24, USP28, USP3, USP38, USP7, UST, UTP25, UTP3, UTP6, UTRN, UVRAG, VANGL1, VAPA, VAT1L, VAV3, VCAM1, VDAC2, VEGFA, VGLL4, VIRMA, VNN2, VPREB1, VPS13D, VPS35L, VPS54, VRTN, VSNL1, VTI1B, VWA2, WAPL, WASF1, WASHC2C, WBP4, WDFY2, WDPCP, WDR12, WDR41, WDR97, WDTC1, WFDC1, WFDC3, WFDC5, WFS1, WNT2, WNT5B, WRAP73, WWC1, WWC2, WWOX, XIRP2, XPA, XRCC4, XYLB, XYLT2, YEATS4, ZBED2, ZBED8L, ZBTB10, ZBTB16, ZBTB2, ZBTB4, ZBTB41, ZBTB48, ZBTB5, ZBTB7A, ZBTB7C, ZC3H3, ZDHHC11, ZDHHC14, ZDHHC21, ZEB2, ZFAND2B, ZFAT, ZFHX4, ZFP30, ZFP69B, ZFPL1, ZFPM2, ZFR2, ZFYVE9, ZHX2, ZMAT4, ZMYM1, ZNF114, ZNF124, ZNF142, ZNF169, ZNF18, ZNF207, ZNF219, ZNF22, ZNF286A, ZNF331, ZNF335, ZNF385B, ZNF385D, ZNF440, ZNF441, ZNF491, ZNF492, ZNF493, ZNF507, ZNF534, ZNF540, ZNF571, ZNF572, ZNF578, ZNF579, ZNF600, ZNF644, ZNF664, ZNF681, ZNF682, ZNF692, ZNF706, ZNF71, ZNF738, ZNF766, ZNF77, ZNF778, ZNF821, ZNF831, ZNF837, ZNF878, ZNF93, ZNRF2, ZRANB2, ZSCAN10, ZSCAN22, ZSCAN25, ZSWIM2, ZW10, ZZZ3
